Source: Rummagene, which extracts columns of genes from supplementary tables. Genes are given as human symbols even where the study used another organism, and not in the table's order.

Genes (14): ACTA1, CRY1, CRYAB, CRYBA1, CRYBB1, LYRM9, MIMS2, MRPL42, PMEL, PTN, S100A1, SCYL3, TSLIG3B, TUSC2
Column: 41598_2019_Article_44696.nxml--Proteins
Caption: differentiated in FLT compared to GC by FDR adjusted p-value < 0.05 (Supplementary Table **1**)  Most up and down differentially expressed proteins identified by IPA in the mouse retina in response to flight (FLT) vs ground controls (GC); fold change >2; FDR corrected p < 0.05FAM98BPTNTpm1MRPL42PMELLYRM9S100A1TUSC2FAM210BSCYL3CRYBB1Gm1553ISY1-RAB3TNNT 3EPB 41CRY1ACTA1CRYABCRYBA1

Paper: PMC6547757
